Gene lists read by software from the paper's tables and supplementary files (Rummagene). Names were converted to human gene symbols, whatever the organism studied; row order is not kept.

Genes (8): C12orf57 C3 C4A C5 C6 C7 PLAC8 SUPT20H
Column: Beilstein_J_Org_Chem-20-280-s001.pdf-16-Atom

Genes (8): C12orf57 C2 C3 C4A C5 C6 C9 SUPT20H
Column: Beilstein_J_Org_Chem-20-280-s001.pdf-17-C13

Genes (6): C3 C4A C5 C6 C7 PSMD1
Column: Beilstein_J_Org_Chem-20-280-s001.pdf-17-Unnamed_1

Genes (8): C12orf57 C2 C4A C5 C6 C7 PLAC8 SUPT20H
Column: Beilstein_J_Org_Chem-20-280-s001.pdf-17-C12

Paper: PMC10877075
